Paper: PMC7054673
Source: Rummagene, which extracts columns of genes from supplementary tables. Genes are given as human symbols even where the study used another organism, and not in the table's order.

Column: EMBR-21-e46734-s003.xlsx-Foglio2-Dataset_EV1_Differentially_expressed_genes_after_uc_291_silencing_by_siRNA_in_HEKn_cells
Caption: (P < 0.05), 203 of which were up‐regulated and 393 were down‐regulated (Fig 3A–C; **Dataset EV1**)  Dataset EV1  Click here for additional data file
Genes (450): AAK1, ABHD12B, ABHD17B, ACP7, ACTR1B, ADAT1, ADGRL2, AFF1, AGR2, AKR1B10, AKR1B15, ALOX15B, ANKRD13A, ANXA9, APCDD1, APOB, ARG1, ARHGAP18, ARHGAP30, ARL4D, ASCL2, ASPRV1, ATG2A, ATOSA, ATP1B1, ATP2C2, ATXN1, AZGP1, BBOX1, BCO2, BIK, BOLA1, BORCS8, BPIFC, BRI3, BRWD1, BTBD16, C10orf143, C15orf62, C17orf58, C17orf67, C19orf73, C1orf116, C6orf15, CALHM2, CAMK1D, CAPN12, CAPN8, CCDC154, CCDC3, CCNA2, CCNC, CCR6, CD109, CDC42EP4, CDCA7, CDH26, CDSN, CEP83, CFAP119, CFAP300, CHD1L, CISD1, CITED2, CLCN5, CLCN6, CLDN11, CLDN17, CLIC5, CNFN, CNTLN, COA7, COL9A3, COPZ2, COXFA4L3, CRABP2, CRADD, CRCT1, CREB3L4, CSF2, CST6, CTF1, CXCL14, CYP1B1, CYP4F22, CYREN, CYSRT1, DAPL1, DBNL, DCN, DEFB103B, DEFB4A, DGLUCY, DHRS9, DHX58, DIDO1, DIO2, DLK2, DNAJC30, DOCK9, DRC10, DSCAM, EEF1A2, EEF2KMT, EFR3B, EGLN3, EIF2B3, ELF5, ELMOD1, EPB41L4B, EPB41L5, EPHB3, EPHX2, ERICH2, ESYT3, EXPH5, F8A1, FADS1, FAM209A, FAM229A, FAM3D, FAM43B, FAM50B, FANCF, FARP2, FAT2, FBP1, FBXW10B, FCRLB, FKBP1A, FLG, FLG2, FLOT2, FLRT3, FNDC10, FOXL1, FOXN4, FXYD3, GAB1, GALT, GCNT3, GDA, GDPD3, GFPT2, GGA1, GGACT, GGCT, GJA1, GLRX, GNAO1, GOLGA6A, GPR155, GPR15LG, GPRIN2, GRB14, GRB7, GSDMB, GUCA1B, H4C5, HENMT1, HIP1R, HIRIP3, HMGA2, HMOX1, HPGD, HRNR, HS6ST3, HSD11B1, HSD11B2, HSD17B2, HSD17B3, HSPB2, HSPB3, IFFO1, IFIT1, IFIT2, IFIT3, IFIT5, IFITM10, IFNK, IGF2, IGFBP2, IL16, IL36RN, IL37, IL38, IL6R, IMPACT, ISOC2, ITGB7, ITSN2, IVL, KANK1, KBTBD6, KCNK7, KCNN4, KCTD12, KCTD4, KICS2, KIF1B, KLHL17, KLK12, KLK6, KLRG2, KNOP1, KPLCE, KPRP, KRABD4, KRT19, KRT23, KRT33B, KRT37, KRT78, KRT80, LBH, LCE1B, LCE1C, LCE1E, LCE2A, LCE2B, LCE2C, LCE2D, LCE3A, LCE3B, LCE3C, LCE3D, LCE3E, LCE5A, LCE6A, LIPM, LMO7, LNX1, LRCH1, LRRC20, LSMEM1, LUC7L3, LXN, LYPD5, LYPLAL1, MACC1, MAML2, MANEAL, MAP3K13, MAP3K8, MAP3K9, MARCHF3, MBP, METTL1, MIA, MIOX, MME, MMP3, MOB3B, MPRIP, MPZL3, MRPL40, MSMP, MSTO1, MT1X, MUC20, MXD1, MYOM2, MYZAP, NCCRP1, NCDN, NDRG2, NEFH, NPEPPS, NPNT, NREP, NT5C3A, NUFIP1, NUTM2B, ORC5, OSBP2, OTUB2, OTULIN, PADI1, PAK1IP1, PALMD, PARP8, PBX4, PEX12, PFKFB2, PGAP4, PHEX, PHLDB3, PI3, PKNOX2, PLA2G4D, PLAC8L1, PLAT, PLCL2, PLGLB1, PLPP6, PNPO, PNPT1, POLR1F, PPARD, PPARGC1B, PPIAL4G, PPP2R2D, PRDM1, PRMT6, PRODH, PRR9, PSCA, PSG1, PSG5, PSG8, PTGER3, PTPN20, PXMP4, QDPR, RAB11FIP1, RAB7B, RABGAP1, RAMP1, RARRES1, RASAL1, RASSF5, RBM47, RDH16, REM2, RETREG1, RFESD, RFX5, RHNO1, RHPN2, RNASE7, RNF208, RNF222, RNF223, RNF39, RNFT2, RORA, RPTN, RPUSD3, RTKN2, S100A12, S100A7, SACK1D, SALL4, SAMD4A, SAMTOR, SCN4B, SECISBP2L, SELENOP, SETD7, SLC15A1, SLC16A6, SLC26A9, SLC27A2, SLC43A2, SLC45A3, SLC6A14, SLC6A6, SLC7A4, SLC7A6, SMCO2, SMIM11, SMPD3, SNTB1, SOX2, SPACA4, SPARC, SPATA6L, SPINK1, SPIRE1, SPNS2, SPON2, SPRR2A, SPRR2B, SPRR2G, SPRR3, SPTLC3, SPTSSB, SRSF7, SSH1, STAC, STRN, SUFU, SULF1, SYTL2, TAMALIN, TAS1R3, TATDN3, TBX19, TCP11L2, TFCP2L1, THBD, THBS2, THRB, TLCD1, TMCO6, TMEM170B, TMEM177, TMEM185B, TMEM216, TMEM217, TMEM63C, TMEM86A, TMEM97, TMPRSS11D, TMPRSS11E, TMPRSS13, TNFSF10, TNNI2, TREX2, TRIM11, TRIM63, TSC22D2, TUBB3, UBALD1, UFSP1, ULK1, ULK2, UNKL, UROS, USH1G, USP18, VASN, VPS36, VSIG10L, VSIG8, VWF, WFDC12, WNT10A, WNT4, XAF1, XDH, XKRX, YOD1, ZNF239, ZNF25, ZNF254, ZNF292, ZNF30, ZNF365, ZNF385C, ZNF441, ZNF485, ZNF569, ZNF616, ZNF658, ZNF662, ZNF681, ZNF713, ZNF726, ZNF99
